Paper: PMC9078768
Source: Rummagene, which extracts columns of genes from supplementary tables. Genes are given as human symbols even where the study used another organism, and not in the table's order.

Column: ECAM2022-6316158.nxml--Gene
Caption: total of 876 GC patients were available for overall survival. High mRNA articulation levels (**Table 3**)  Overall survival analysis of the top 10 upregulatory genes of GC patients in GSE161533 and GSE54129POLEBUB1BPOLD4C3BLMCCT7PRPF31APEX1PSMA7CDC45
Genes (10): APEX1, BLM, BUB1B, C3, CCT7, CDC45, POLD4, POLE, PRPF31, PSMA7
